Source: Rummagene, which extracts columns of genes from supplementary tables. Genes are given as human symbols even where the study used another organism, and not in the table's order.

Genes (29): ADARB2 AGAP1 ATP11A CHLSN DIP2C EIF2B5 ERICH1 HDAC4 HOXA3 INPP5A KCNQ1 MAD1L1 MCF2L PCDHGA2 PCDHGA3 PCDHGA4 PCDHGA5 PCDHGA6 PCDHGA7 PCDHGA8 PCDHGB2 PCDHGB3 PCDHGB4 PRDM16 PTPRN2 RP1 SDK1 TBCD TNXB
Column: cancers-11-01692.nxml--Gene_Symbol
Caption: genes containing somatic, germline and epigenomic variation transcriptionally associated with TNBC are presented in **Table 4**  Top list of genes in the discovered signature of genes containing somatic, germline and epigenetic vaariation. DM represents differentially methylatedDM SitesBRCA1FHOD3MYO10CNTNAP2RELNMSH3ATMMTHFRPALB2FBXL7NUMA1RB1AACSWRNGRIN3ABIDDMBT1FOXM1MSH6MTRDSELFANCGEHMT2MCCPRDM2PORKCNJ6SORBS1SHBGVDR

Genes (23): AHCTF1 CACNA1B COL18A1 CREBBP CSMD2 DNAH17 DST FAT3 FCGBP FLG KIF26B KMT2D LAMA3 LRP1 MUC5B MYO18B PLEC SPTA1 SPTBN1 STAB1 USH2A USP34 ZNF512B
Column: cancers-11-01692.nxml--Gene

Paper: PMC6896043
